Gene lists read by software from the paper's tables and supplementary files (Rummagene). Names were converted to human gene symbols, whatever the organism studied; row order is not kept.

Genes (6): CD19, CD24, CD27, CD38, CR2, PTPRC
Column: fped-10-822400.nxml--Marker
Caption: reagents of a B-cell multicolor panel were used in a dried format (BD Bioscience, **Table 1**)  Antibodies used for the staining of the peripheral blood and the identification of B-cell subsetsCD45CD19CD24CD27CD38IgMIgGIgDCD21

Paper: PMC9204099
